Paper: PMC12134760
Source: Rummagene, which extracts columns of genes from supplementary tables. Genes are given as human symbols even where the study used another organism, and not in the table's order.

Column: fvets-12-1588671.nxml-Table_1-Gene
Genes (6): FBN1, FBP1, G6PC1, GAPDH, PCK2, PC
